Paper: PMC4338409
Source: Rummagene, which extracts columns of genes from supplementary tables. Genes are given as human symbols even where the study used another organism, and not in the table's order.

Column: v1.xml-Table_1-BM
Genes (36): AMHR2, BGLAP, BMP2, BMP3, BMP4, BMP7, BMPR1A, CHRD, COL1A1, COL1A2, DLX2, ENG, FST, GDF2, GDF3, GDF5, GDF6, GSC, ID1, IL6, INHA, INHBA, INHBB, JUN, LEFTY1, LTBP1, LTBP2, MECOM, NODAL, NOG, SMAD2, STAT1, TGFB1I1, TGFB3, TGFBR1, TGFBR2
